Gene lists read by software from the paper's tables and supplementary files (Rummagene). Names were converted to human gene symbols, whatever the organism studied; row order is not kept.

Genes (6): C3 C5 SUPT20H C7 PLAC8 C9
Column: 41467_2025_62206_MOESM1_ESM.pdf-0-Unnamed_0

Paper: PMC12304108
